Paper: PMC8005188
Source: Rummagene, which extracts columns of genes from supplementary tables. Genes are given as human symbols even where the study used another organism, and not in the table's order.

Column: biology-10-00250.nxml--Gene_Name
Caption: The expression changes of 12 proteins were showed for berberine-treated HCT116 and DLD1 cells (**Table 1**)  Expression changes of top 12 overlapping proteins in PPI degree scores were shown for berberine-treated HCT116 and DLD1 cells40 vs. 0 μMERAL1GADD45GIP1MRPL11MRPL14MRPL15MRPL30MRPL37MRPL40MRPL52MRPS18BMRPS21MRPS30
Genes (12): MRPL15, MRPL37, MRPS30, MRPS21, ERAL1, GADD45GIP1, MRPL52, MRPS18B, MRPL30, MRPL14, MRPL11, MRPL40
